Paper: PMC11246878
Source: Rummagene, which extracts columns of genes from supplementary tables. Genes are given as human symbols even where the study used another organism, and not in the table's order.

Column: fendo-15-1396805.nxml-Table_1-Unnamed_1
Genes (12): HESX1, GNRHR, BMP4, NR0B1, FGF8, TACR3, GLI2, BMP2, LHX4, CHD7, PROP1, HS6ST1

Column: fendo-15-1396805.nxml-Table_2-Unnamed_1
Genes (14): NSMF, FGFR1, LEPR, TACR3, WDR11, ANOS1, OTX1, OTX2, CHD7, GNRH1, NR0B1, SEMA3A, FGF8, FGF17

Column: fendo-15-1396805.nxml-Table_3-Protein
Genes (8): SEMA3A, WDR11, NR0B1, IGSF10, NSMF, GLI2, CHD7, FGFR1

Column: Table_1.xlsx-Ref_Proteins-Unnamed_1
Genes (17): NR0B1, BMP2, TACR3, GLI2, PROP1, CHD7, BMP4, FGFR1, KISS1, LHX4, HESX1, PROKR2, OTX2, OTX1, PCSK1, NSMF, GNRHR
